Paper: PMC4705583
Gene lists read by software from the paper's tables and supplementary files (Rummagene). Names were converted to human gene symbols, whatever the organism studied; row order is not kept.

Column: 12864_2015_2361_MOESM3_ESM.xlsx-工作表1-name
Genes (40): AARS2, ADCYAP1R1, BRDT, CA11, CAST, CAT, CDK18, CHD2, CORIN, DEPDC7, DRAXIN, EFR3B, ETF1, EXOC3L2, FAM217B, HCLS1, HERC1, ITPR1, KPNA1, LDB3, MAGI2, MEGF11, MUC2, NDOR1, OGN, PIK3C3, PLTP, PLXNB1, PPFIBP1, PPP2R5E, PTGS2, RYR2, SMPD4, SOX13, TASOR, TLK1, UBR1, WNK2, ZC3H7B, ZNFX1
